Source: Rummagene, which extracts columns of genes from supplementary tables. Genes are given as human symbols even where the study used another organism, and not in the table's order.

Genes (5): CTNNB1, ERBB2, FBXW7, PIK3CA, TP53
Column: MOL2-16-2086.nxml--Gene
Caption: performed due to insufficient biopsy quality (not representative or very few tumour cells). In **1**  Overview of the observed mutations in tissue‐based WGS data and the corresponding Oncomine NGS results in plasma samples. HGVS.c, Human Genome Variation Society coding mutation nomenclature; VAF, variant allele frequencyTP53ERBB2CTNNB1PIK3CAFBXW7

Paper: PMC9120908
